Gene lists read by software from the paper's tables and supplementary files (Rummagene). Names were converted to human gene symbols, whatever the organism studied; row order is not kept.

Genes (397): AAK1, ABL1, ACVR1B, ACVR1C, ADPGK, AK5, AKAP13, AKT2, ALK, ANAPC4, ANKK1, ANO10, APAF1, ATM, ATMIN, ATP23, AURKA, AXIN1, AXL, AZU1, BAD, BAK1, BAX, BBC3, BCAS2, BCL2, BCL2L1, BCL2L10, BCL2L11, BCL2L12, BCL2L13, BCL2L14, BCL2L2, BCL3, BCL6, BCL6B, BCL7A, BCL7C, BCL9, BCL9L, BCR, BDKRB2, BID, BMP2K, BMX, BNIP3, BOK, BRAF, BRSK1, BUB1, BUB1B, CAMK2G, CAMK4, CASK, CASP1, CASP2, CASP3, CASP4, CASP5, CASP6, CASP7, CASP8, CASP9, CASS4, CCND1, CCND3, CCNE1, CDAN1, CDC123, CDC16, CDC7, CDK12, CDK16, CDK2, CDK4, CDK5R1, CDK6, CDK7, CDKL1, CEP43, CHKB, CHUK, CINP, CIT, CKM, CKMT2, CLIC1, CLK4, CMPK2, CNTLN, CSNK1A1L, CSNK2A2, CSNK2A3, CTRB1, DAPK1, DAPK3, DCLK1, DDR1, DGKA, DGKH, DGKQ, DGKZ, DNAI7, DUSP11, DYRK2, DYRK3, EIF2AK1, EIF2AK2, EIF2AK4, EIF2B2, EPHA10, EPHA2, EPHA6, EPHA7, EPHA8, EPS8, EPS8L1, ERBB2, ERBB3, ERBB4, ERCC3, ERI1, ERN1, ERN2, ETNK1, ETV6, FADD, FAM20B, FAM20C, FASTKD5, FAT1, FCSK, FER, FGD2, FGF20, FGFR1, FGFR2, FGFR4, FLT1, FLT3, FOXM1, FRK, GALK2, GCK, GCKR, GKAP1, GLRA2, GRK1, GRK3, GRK4, GTF2B, GUCY2C, HASPIN, HIPK3, HK3, HKDC1, HRK, HSPA9, HYKK, IARS1, IFNL2, INSR, IRAK1, IRAK2, IRAK4, IRF5, IRS1, ITK, JAK3, JAKMIP2, KIRREL3, KNDC1, KSR1, KSR2, LAMA1, LATS2, LCK, LIPF, LMTK3, LTK, MAEA, MAK, MAP2K5, MAP2K6, MAP3K1, MAP3K10, MAP3K15, MAP3K21, MAP3K4, MAP3K6, MAP3K8, MAPK10, MAPK9, MAPKAP1, MAPKAPK2, MARCHF4, MARK1, MAST1, MAST2, MAST3, MASTL, MCL1, MELK, MINK1, MLN, MOS, MPP1, MPP3, MPZL1, MTOR, MYLK2, MYLK3, MYO1B, MYO3B, N4BP2L1, N4BP2L2, NADK2, NEK10, NEK11, NEK3, NEK4, NIN, NME2, NME5, NME6, NME7, NME8, NME9, NOXA1, NRBP2, NRP2, NT5C2, NTRK2, NUAK1, NUAK2, NUCKS1, NUDC, NUP205, NVL, OSR1, OXSR1, PAG1, PAK2, PAK3, PANK2, PANK3, PAPSS2, PASK, PCF11, PCNA, PDGFRL, PDK3, PDXK, PEX13, PFKFB2, PFKFB4, PFKL, PFKM, PFKP, PI4KB, PIK3C2G, PIK3CB, PIK3CG, PIK3R4, PIM2, PIM3, PIP4K2C, PIP5K1C, PKN3, PLAT, PLK1, PMVK, POLR2A, POLR2L, PPARGC1A, PRKAA2, PRKAB1, PRKAB2, PRKACB, PRKACG, PRKAR2A, PRKCB, PRKCD, PRKCI, PRKD2, PRKD3, PRPS2, PRPSAP1, PSMA7, PTK2B, PTPN5, RAF1, RAPH1, RBKS, RELN, RET, RIOK1, RIOK3, RNASEL, ROR1, RPRD1A, RPS6KA1, RPS6KA2, RPS6KA6, RSKR, SBK1, SBK2, SBK3, SCYL2, SEPHS1, SESN2, SF3A3, SF3B3, SGK1, SGK3, SGMS1, SH3KBP1, SIRPD, SLC25A14, SLC36A1, SLK, SMAD7, SNRK, SOX9, SPC24, SPHK2, SRMS, SRPK1, SRPK3, STK11, STK24, STK25, STK3, STK33, STK36, STK39, STK4, STK40, STRADA, STRADB, SYK, TAF1L, TAOK3, TBK1, TCF21, TEC, TEK, TESK1, TESK2, TGFBR1, THAP1, THOP1, TIE1, TKFC, TLK1, TLK2, TLR6, TNFRSF10A, TNFRSF10B, TNFRSF10C, TNFRSF10D, TNFRSF11A, TNFRSF11B, TNFRSF14, TNFRSF18, TNFRSF19, TNFRSF1A, TNIK, TNK1, TPK1, TPT1, TRADD, TRIM24, TRIM59, TRIM7, TRPM6, TRRAP, TSSK2, TSSK3, TTBK2, TTN, TUSC3, TWF2, UAP1, UCK2, ULK4, VDAC2, WDR81, WEE2, WHR1, WIF1, WNK3, XIAP, YWHAZ, ZAP70, ZFHX3, ZNF280A
Column: 13059_2016_915_MOESM2_ESM.xlsx-Gene_List-Supplemental_Tabl_1_ENSEMBL_ID_to_gene_symbol_mapping

Genes (401): AAK1, ABL1, ACVR1B, ACVR1C, ADPGK, AK5, AKAP13, AKT2, ALK, ANAPC4, ANKK1, ANO10, APAF1, ATM, ATMIN, ATP23, AURKA, AXIN1, AXL, AZU1, BAD, BAK1, BAX, BBC3, BCAS2, BCL2, BCL2L1, BCL2L10, BCL2L11, BCL2L12, BCL2L13, BCL2L14, BCL2L2, BCL3, BCL6, BCL6B, BCL7A, BCL7C, BCL9, BCL9L, BCR, BDKRB2, BID, BMP2K, BMX, BNIP3, BOK, BRAF, BRSK1, BUB1, BUB1B, C8orf44-SGK3, CAMK2G, CAMK4, CASK, CASP1, CASP2, CASP3, CASP4, CASP5, CASP6, CASP7, CASP8, CASP9, CASS4, CCND1, CCND3, CCNE1, CDAN1, CDC123, CDC16, CDC7, CDK12, CDK16, CDK2, CDK4, CDK5R1, CDK6, CDK7, CDKL1, CEP43, CHKB, CHUK, CINP, CIT, CKM, CKMT2, CLIC1, CLK4, CMPK2, CNTLN, CSNK1A1L, CSNK2A2, CSNK2A3, CTRB1, DAPK1, DAPK3, DCLK1, DDR1, DGKA, DGKH, DGKQ, DGKZ, DNAI7, DUSP11, DYRK2, DYRK3, EIF2AK1, EIF2AK2, EIF2AK4, EIF2B2, EPHA10, EPHA2, EPHA6, EPHA7, EPHA8, EPS8, EPS8L1, ERBB2, ERBB3, ERBB4, ERCC3, ERI1, ERN1, ERN2, ETNK1, ETV6, FADD, FAM20B, FAM20C, FASTKD5, FAT1, FCSK, FER, FGD2, FGF20, FGFR1, FGFR2, FGFR4, FLT1, FLT3, FOXM1, FRK, GALK2, GCK, GCKR, GKAP1, GLRA2, GRK1, GRK3, GRK4, GTF2B, GUCY2C, HASPIN, HIPK3, HK3, HKDC1, HRK, HSPA9, HYKK, IARS1, IFNL2, IKBKE, INSR, IRAK1, IRAK2, IRAK4, IRF5, IRS1, ITK, JAK3, JAKMIP2, KIRREL3, KNDC1, KSR1, KSR2, LAMA1, LATS2, LCK, LIPF, LMTK3, LTK, MAEA, MAK, MAP2K5, MAP2K6, MAP3K1, MAP3K10, MAP3K15, MAP3K21, MAP3K4, MAP3K6, MAP3K8, MAPK10, MAPK9, MAPKAP1, MAPKAPK2, MARK1, MAST1, MAST2, MAST3, MASTL, MCL1, MELK, MINK1, MLN, MOS, MPP1, MPP3, MPZL1, MTOR, MYLK2, MYLK3, MYO1B, MYO3B, N4BP2L1, N4BP2L2, NADK2, NEK10, NEK11, NEK3, NEK4, NIN, NME1-NME2, NME5, NME6, NME7, NME8, NME9, NOXA1, NRBP2, NRP2, NT5C2, NTRK2, NUAK1, NUAK2, NUCKS1, NUDC, NUP205, NVL, OSR1, OXSR1, PAG1, PAK2, PAK3, PAK6, PANK2, PANK3, PAPSS2, PASK, PCF11, PCNA, PDGFRL, PDK3, PDXK, PEX13, PFKFB2, PFKFB4, PFKL, PFKM, PFKP, PI4KB, PIK3C2G, PIK3CB, PIK3CG, PIK3R4, PIM2, PIM3, PIP4K2B, PIP4K2C, PIP5K1C, PKN3, PLAT, PLK1, PMVK, POLR2A, POLR2L, PPARGC1A, PRKAA2, PRKAB1, PRKAB2, PRKACB, PRKACG, PRKAR2A, PRKCB, PRKCD, PRKCI, PRKD2, PRKD3, PRPS2, PRPSAP1, PSMA7, PTK2B, PTPN5, RAF1, RAPH1, RBKS, RELN, RET, RIOK1, RIOK3, RNASEL, ROR1, RPRD1A, RPS6KA1, RPS6KA2, RPS6KA6, RSKR, SBK1, SBK2, SBK3, SCRT1, SCYL2, SEPHS1, SESN2, SF3A3, SF3B3, SGK1, SGK3, SGMS1, SH3KBP1, SIRPD, SLC25A14, SLC36A1, SLK, SMAD7, SNRK, SOX9, SPC24, SPHK2, SRMS, SRPK1, SRPK3, STK11, STK24, STK25, STK3, STK33, STK36, STK39, STK4, STK40, STRADA, STRADB, SYK, TAF1L, TAOK3, TBK1, TCF21, TEC, TEK, TESK1, TESK2, TGFBR1, THAP1, THOP1, TIE1, TKFC, TLK1, TLK2, TLR6, TNFRSF10A, TNFRSF10B, TNFRSF10C, TNFRSF10D, TNFRSF11A, TNFRSF11B, TNFRSF14, TNFRSF18, TNFRSF19, TNFRSF1A, TNIK, TNK1, TPK1, TPT1, TRADD, TRIM24, TRIM59, TRIM7, TRPM6, TRRAP, TSSK2, TSSK3, TTBK2, TTN, TUSC3, TWF2, UAP1, UCK2, ULK4, VDAC2, WDR81, WEE2, WHR1, WIF1, WNK3, XIAP, YWHAZ, ZAP70, ZFHX3, ZNF280A
Column: 13059_2016_915_MOESM2_ESM.xlsx-Gene_List-Unnamed_1

Paper: PMC4807595
